Gene lists read by software from the paper's tables and supplementary files (Rummagene). Names were converted to human gene symbols, whatever the organism studied; row order is not kept.

Genes (5): SERPINE1, UGT2B15, RABIF, CENPA, TXNRD1
Column: MI2023-2613492.nxml--Primer; MI2023-2613492.nxml--ID
Caption: multivariate Cox analysis identified five 5 signature genes (CENPA, TXNRD1, RABIF, UGT2B15, and SERPINE1) (**Table 2**)  Top five differentially expressed adenylate uridylate-rich element genes (DE-AREGs) identified using the multivariate Cox regression analysisTXNRD1CENPAUGT2B15SERPINE1RABIF

Genes (72): CPEB3, UBE2S, NUP210, PSMD10, ARPC5, BHMT, UBE2Q1, GDI1, LAMC1, RAD21, MCM6, SHC1, UGT2B15, B4GALT3, C7, PBK, ATP6V1C1, KIF11, CTTN, ALDH2, ESR1, RABIF, CCT6A, GYS2, GNE, PRC1, FGB, CDC6, STK39, ROBO1, NCAPG, CYP7A1, CENPA, ENAH, CBX4, INPPL1, BUB1B, NSUN5, STEAP4, EZH2, LMNB2, NEK2, CDK5, RPN2, SOX9, CRHBP, SERPINE1, TBC1D16, PCK1, IGF2BP2, DDIT3, TFRC, PDK4, NPLOC4, STIP1, MRPL13, DTL, DRAP1, SCAMP3, TXNRD1, CBX3, E2F1, CCT5, ATP1B3, ATXN2L, RRAGD, MAFG, SLC12A7, IPO9, CTNNA1, DENND4B, SLC2A2
Column: 2613492.f3.docx-0-id
Caption: Table S1: the 72 DE-AREGs were selected using the univariate Cox regression analysis  Click here for additional data file

Paper: PMC10169245
